Paper: PMC9652152
Gene lists read by software from the paper's tables and supplementary files (Rummagene). Names were converted to human gene symbols, whatever the organism studied; row order is not kept.

Column: 41388_2022_2482_MOESM1_ESM.docx-0-EVSA-T_PR_ER-
Caption: treated cells, compared to vehicle-control cells were identified using MAGeCK [35] (Fig. 1B, Tables **S1**)  Supplementary Figure legends and Tables
Genes (59): ACVR1B, ANKRD52, B3GNT2, CABLES1, CDK5, CDKN1B, CMTR1, CMTR2, CNOT1, COQ8A, CSK, DDIT4, DEPDC5, EIF3L, ELAVL1, FAM13A, FUBP3, FZR1, GSE1, GSK3A, GSKIP, HMOX2, INPP4A, INPPL1, ITFG2, KEAP1, KICS2, LCMT1, LDB1, MAPKAP1, MARK2, MAU2, MED16, MED23, MGAT1, MTCH1, MTM1, MTMR9, NPRL2, PELO, PPME1, PPP2CA, PPP2R1A, PPP2R2A, PPP2R5E, PSENEN, RMC1, SEC63, SETD2, STK11, SZT2, TBC1D4, TBC1D7, TM2D3, TRAF7, TSC1, TSC2, ZC3H4, ZFP36L2

Column: 41388_2022_2482_MOESM1_ESM.docx-0-HCC-70_TNBC
Caption: treated cells, compared to vehicle-control cells were identified using MAGeCK [35] (Fig. 1B, Tables **S1**)  Supplementary Figure legends and Tables
Genes (78): ALCAM, ANKRD39, ARID2, ATG10, ATG101, ATG12, ATG3, ATG4B, ATG5, ATG7, ATG9A, ATXN7, BCL2L11, CCAR1, CDK5, CHIC2, CRACD, CXCL1, CXCL3, DDIT4, DEPDC5, FBXW7, FOXO3, GCN1, GORASP2, HEMK2, HNRNPD, HNRNPDL, IKZF2, INPP5K, MAGT1, MED12, MGAT1, NF2, NPEPPS, NPRL2, NRARP, ORMDL3, OVOL2, PINX1, PPEF2, RAB35, RALGAPB, RARA, RARG, RASA1, RB1CC1, RBL2, RBM47, RBM5, REST, RXRA, SAR1A, SBNO2, SEC16A, SEC23IP, SEC24A, SEC31A, SHB, SLC39A9, SMAD1, SMARCB1, SMG8, SMG9, SPINK2, SPPL3, STT3B, STUB1, SUPT7L, TADA2B, TAF6L, TECRL, TMEM127, TSC1, TSC2, ULK1, ZC3H4, ZNF217

Column: 41388_2022_2482_MOESM1_ESM.docx-0-ZR-75-1_ER_PR-
Caption: treated cells, compared to vehicle-control cells were identified using MAGeCK [35] (Fig. 1B, Tables **S1**)  Supplementary Figure legends and Tables
Genes (48): AMBRA1, AUP1, BAG6, BAP1, CABIN1, CDK5, CLASRP, CNOT1, CNOT11, CSNK2A1, DDIT4, DHX35, EIF3L, FAM13B, FIBP, HDAC1, HDAC2, INPPL1, IPO5, LCMT1, MBD6, MFSD6, MTMR6, MTMR9, NPRL2, PDS5B, PPME1, PPP2R5A, RAB5C, RALGAPB, RFXAP, RMC1, RREB1, SBNO2, SMS, STK11, STRADA, TRIM8, TSC1, TSC2, UBE2A, UBE2G2, USP9X, WDR81, WDR83, ZBTB7A, ZC3H4, ZFP36L1

Column: 41388_2022_2482_MOESM1_ESM.docx-1-EVSA-T_PR_ER-
Caption: treated cells, compared to vehicle-control cells were identified using MAGeCK [35] (Fig. 1B, Tables **S1**)  Supplementary Figure legends and Tables
Genes (52): ACVR1B, ARIH2, ASB3, CABLES1, CDK5, COQ8A, CSK, DEPDC5, ELOF1, FGFR4, FIBP, GRB2, GSE1, HUWE1, INPPL1, KICS2, LCMT1, MED16, MED23, MED25, MSL3, MTCH1, NF2, NFAT5, NONO, NOSIP, NPRL2, OTUD5, PIK3R2, PPP2CA, PPP2R1A, QRICH1, RBM5, RNF7, SETD2, SIRT1, SOCS6, SP1, STAG2, STEEP1, STK11, SUPT4H1, SZT2, TBX3, TM2D3, TMEM94, TNS2, TSC1, TSC2, UBE2F, VCPIP1, ZFP36L2

Column: 41388_2022_2482_MOESM1_ESM.docx-1-HCC-70_TNBC
Caption: treated cells, compared to vehicle-control cells were identified using MAGeCK [35] (Fig. 1B, Tables **S1**)  Supplementary Figure legends and Tables
Genes (37): ATG12, ATG4B, ATG7, BCL2L11, CDK5, CRACD, CTNND1, DPH1, EPHA1, FBXO11, GORASP2, HEMK2, HNRNPD, HNRNPUL1, INPPL1, MAPKAPK5, MED12, MGAT1, NF2, PIGL, PIK3R1, PIK3R2, PIK3R3, PINX1, RARG, RXRA, SEC23IP, SEC31A, SHB, SHROOM3, SLC39A9, SMG8, SMG9, SPPL3, STEEP1, TAF6L, TSC2

Column: 41388_2022_2482_MOESM1_ESM.docx-1-ZR-75-1_ER_PR-
Caption: treated cells, compared to vehicle-control cells were identified using MAGeCK [35] (Fig. 1B, Tables **S1**)  Supplementary Figure legends and Tables
Genes (21): CABIN1, FIBP, GGNBP2, GPBP1, HDAC1, HDAC2, INPPL1, LZTR1, NR2F1, PDS5B, PIK3R2, PPME1, RREB1, SBNO2, STK11, TRIM8, TSC1, TSC2, ZBTB7A, ZFP36L1, ZNF367
